Source: Rummagene, which extracts columns of genes from supplementary tables. Genes are given as human symbols even where the study used another organism, and not in the table's order.

Genes (15): AURKB, CDKL2, EPHA6, ERBB3, FGFR4, MAP4K3, PIK3CD, PIK3CG, PLK1, PLK3, RIPK1, SPHK1, SRPK2, STK3, STK33
Column: oncotarget-07-57633.nxml--Kinases
Caption: The RNAi Consortium (TRC) kinome shRNA library, consisting of 3**1**  Hits identified from the lentiviral shRNA primary screenPLK1AURKBPIK3CDFGFR4RIPK1STK33SPHK1PLK3ERBB3PIK3CGMAP4K3EPHA6CDKL2SRPK2STK3

Paper: PMC5295378
